Paper: PMC7555155
Gene lists read by software from the paper's tables and supplementary files (Rummagene). Names were converted to human gene symbols, whatever the organism studied; row order is not kept.

Column: antioxidants-09-00834.nxml--Gene
Caption: USA. The primer sequences used for the quantitation of target genes are illustrated in **Table 1**  Sequence of real-time PCR primersTARCMDCIL-1βIL-13IL-33TSLPGCLCGSTTXN1GAPDH
Genes (6): CCL17, GAPDH, GCLC, IL13, TSLP, TXN
